Paper: PMC7677533
Gene lists read by software from the paper's tables and supplementary files (Rummagene). Names were converted to human gene symbols, whatever the organism studied; row order is not kept.

Column: 41598_2020_Article_76975.nxml--Gene; 41598_2020_76975_MOESM1_ESM.docx-0-Gene; 41598_2020_76975_MOESM1_ESM.docx-1-Gene
Caption: only 21 patients (Table 6). In tubular (N = 61), diffuse adenocarcinomas (N = **7**)  Mutation frequencies of genes associated with the homologous recombination DNA repair pathway in the TCGA Head & Neck squamous cell carcinoma cohort (N = 512)ATMBARD1BRCA1BRAC2BRCA1/2BRIP1CHEK2CDK12DMC1FAAP20FAN1FANCD2FANCEFANCLFANCMPALB2POLQRAD51RAD51BRAD51CRAD51DRAD54LXRCC3Any HR mutation
Genes (21): ATM, RAD54L, DMC1, POLQ, XRCC3, FANCE, CDK12, FANCL, BRCA1, BRIP1, RAD51, BARD1, RAD51B, CHEK2, FANCD2, FAAP20, PALB2, FANCM, RAD51D, RAD51C, FAN1
